Paper: PMC4664422
Gene lists read by software from the paper's tables and supplementary files (Rummagene). Names were converted to human gene symbols, whatever the organism studied; row order is not kept.

Column: pone.0143538.s006.xls-Wiencierz_et_al_Table_S1-CD
Caption: entire list of tested antibodies, fluorochromes, staining titers, and respective co-labeling are provided in **S1 Table**  List of tested antibodies, staining conditions and frequencies of the Antibody-based surface marker screening.(XLS)  Click here for additional data file
Genes (95): ALCAM ANPEP BST2 CCR2 CCR5 CCR7 CD14 CD164 CD180 CD19 CD200 CD22 CD24 CD28 CD34 CD38 CD4 CD40 CD40LG CD44 CD48 CD5 CD55 CD70 CD74 CD81 CD83 CD86 CD9 CD93 CDH1 CSF1R CSF2RB CTLA4 CXCR4 DPP4 FAS FCER2 FGFR2 FGFR3 FLT3 FUT4 ICAM1 ICAM2 ICOS IFNGR1 IGLL1 IL10RA IL12RB1 IL2RB IL2RG IL4R IL5RA IL6R IL7R ITGA5 ITGA6 ITGAE ITGB1 ITGB2 ITGB3 JAG1 KDR KIT KLRD1 LAG3 MCAM MRC1 MSR1 NCAM1 NCR1 NECTIN2 NT5E PDCD1 PDCD1LG2 PECAM1 PRNP PROM1 PTGFRN PTPRC PVR SDC1 SELL SELP SELPLG SLAMF1 SPN TLR2 TLR4 TNFRSF10B TNFRSF13C TNFRSF18 TNFRSF4 TNFRSF9 VCAM1
